Paper: PMC12046123
Gene lists read by software from the paper's tables and supplementary files (Rummagene). Names were converted to human gene symbols, whatever the organism studied; row order is not kept.

Column: MCO2-6-e70195.nxml-TABLE_1-Gene
Genes (20): COL2A1, AGER, SCGB3A2, KRT8, FOXJ1, SFTPB, KRT17, KRT18, KRT14, KRT71, KRT15, ASCL2, KRT5, COL3A1, KRT10, PCNA, CDX2, KRT75, AQP5, SOX2
